Paper: PMC11566864
Gene lists read by software from the paper's tables and supplementary files (Rummagene). Names were converted to human gene symbols, whatever the organism studied; row order is not kept.

Column: 13048_2024_Article_1529.nxml-Table_3-Gene_ID
Genes (41): ADAMTS1 ANK2 AOC2 AREG BDNF BMP2 BUB1 CDH3 CRHBP DEPP1 DHCR24 DSE F2RL1 FSHR GABRA5 GLRA2 GREM1 HSD11B1 ID2 ID3 ITGB3 ITPKA LHCGR MAOB MGP MT-CO2 NDP NID2 NKAIN1 NOS2 PALLD PTX3 SERPINE2 SFRP4 SOWAHC SPDL1 SPOCK2 STAR TLL2 TNFSF4 TSPAN7
